Paper: PMC8193128
Gene lists read by software from the paper's tables and supplementary files (Rummagene). Names were converted to human gene symbols, whatever the organism studied; row order is not kept.

Column: fneur-12-638693.nxml--Gene_name
Caption: promising in light of the pathophysiological process of stroke that have been previously evaluated (**Table 3**)  Biomarkers derived from the biomarker panel proposal and their possible role identified in strokeGRIN1GRIN2AGRIN2BGRIN2CGFAPS100βVWFMMP9ALBSERPINC1FGA, FGB, FGG
Genes (6): MMP9, GFAP, GRIN1, ALB, VWF, SERPINC1
